Gene lists read by software from the paper's tables and supplementary files (Rummagene). Names were converted to human gene symbols, whatever the organism studied; row order is not kept.

Genes (19): IFNA1, IFNA10, IFNA13, IFNA14, IFNA16, IFNA17, IFNA2, IFNA21, IFNA4, IFNA5, IFNA6, IFNA7, IFNA8, IFNAR1, IFNAR2, IFNB1, IFNE, IFNK, IFNW1
Column: 12981_2024_Article_610.nxml-Table_1-Gene; 12981_2024_Article_610.nxml-Table_3-Gene; 12981_2024_610_MOESM2_ESM.xlsx-Sheet1-Unnamed_5

Paper: PMC11067292
